Paper: PMC10575775 (part 2 of 3)
Gene lists read by software from the paper's tables and supplementary files (Rummagene). Names were converted to human gene symbols, whatever the organism studied; row order is not kept.

Column: 41380_2023_1959_MOESM26_ESM.xlsx-human_cell_id-Fibroblast_Markers_TM
Caption: Supplementary Table 12
Genes (499): LAMTOR3 GSN SH3BP5 VASN TPD52L2 ARHGEF25 ECM2 ITPRIPL2 CEBPD NAAA PLEKHO2 STUB1 ADAMTS5 ACADSB SCAMP4 SEC61B VTI1B ANXA7 FBLN5 NFIL3 DAPK1 YIPF3 WWC2 BMP4 MATN2 C1QTNF2 NFIC CHIC2 PCOLCE IL11RA AGA PALM VAMP7 SAP18 ISLR CYP2D7 LRPAP1 TWSG1 CMTM3 RAB18 LDAF1 S1PR2 NTAN1 RHOQ RNASE4 PLIN3 TM9SF1 MBD3 COPE C5orf15 CDK8 MAGED1 ITGB1 TUBB6 ILK HSPG2 DLGAP4 LAMB2 MOCS2 BCCIP SFXN3 STX4 GPC6 WASL PTPRS HTATSF1 PAPSS2 AKT2 FIBIN LTBP1 ITGA5 ANKRD46 INMT LSM7 VIM ERGIC3 MORF4L2 CDK16 GOLT1B PMM1 COL6A1 SGTA S1PR3 SFRP2 CLOCK ARHGAP21 MGST1 TMEM167A EMP1 REM1 GLIPR2 MVP SMC1A SH3D19 GOLM2 IGFBP7 IFT27 SIVA1 RAP2A HMGN5 FUCA1 ASPN TIMP3 DPYSL3 IGFBP6 HMGN3 ID3 POLR2F FRMD6 TUBB POFUT2 SVEP1 DTNBP1 TCF21 TRIL KDELR2 VIT CDC26 SMTN LYSMD2 COPS7A MRPL4 SURF4 PJA1 SEMA5A ADAM9 OSR1 VDAC3 CDC16 SNAI1 PTTG1 SULF2 CBX5 CYTH3 MN1 CYP1B1 GAS1 BICC1 TRPM7 DPYSL2 CCDC127 KIF3A TMEM43 C1QTNF7 PTTG2 UBE2R2 RPN2 ACOT9 CD151 PKD1 CNTFR CHSY1 ISOC1 JAG1 PXDN COXFA4L2 TMEM64 OST4 ACVRL1 ACOT1 RBPJ RUNX1T1 DLC1 MAGED2 TPM2 POR PITPNB IFITM2 ARFIP1 CHST12 CAST LPAR1 JKAMP SLC35A1 GABRA3 COL14A1 EGFR CAMK2N1 PCDH18 GRB10 NSG1 ABHD16A HM13 SH3GL1 METTL1 RABAC1 EIF1AX RBBP7 BLOC1S1 QPCT RBPMS TGFB3 IER2 TRPS1 SLC25A4 IL17D PDIA6 FGFR1 SPCS3 ERRFI1 CHRAC1 PI15 KDELR3 KLHL9 ZCCHC24 GGH LRP4 CABIN1 CERCAM TEK PIK3R2 YME1L1 OAT PINK1 RRS1 CBX3 TBC1D10A POLR2M GOLPH3 EFR3A ALDH7A1 FAM124A TPPP3 TTC3 OGN FAM20C TRIP10 DTX3 BMP1 LMAN1 CRTC3 SNX18 PDGFRA IFITM1 CLPP NPDC1 NR2F2 NUMBL ALDH1A1 PLAT COLEC12 MFAP2 SGCB HAND2 H1-0 RBMS3 EFNA5 UGDH DNAJC1 MMP14 ADAMTSL2 GPM6B EEF1D CPXM1 HNRNPR DNAJC3 KLF9 ANXA1 LZTS2 SGCE SYNE2 CHURC1 SVIL PDIA3 ABCC9 GNPTG FHL1 PTTG1IP OSTC CTDSP2 TGFB1I1 PARVA NFIB AP2A2 CD63 XBP1 RSU1 NBL1 LPL RBBP9 BCL7C COL5A3 SDF4 LAMA4 DCTN6 SLC16A2 AFAP1 DHRS7 TSHZ1 GLIS2 MINPP1 MXRA8 ENC1 NID2 EPS8 TSPAN3 ABHD4 ARSA EIF4EBP1 RAB12 SLC12A4 TCF7L2 PFKP HCFC1R1 ISCA1 SWI5 ROMO1 COL15A1 EFEMP1 SUMO3 SPIN1 ARFGAP3 SOD1 SMARCB1 GAS6 SMC6 TRAM1 KLHDC2 SAR1A CBX6 HMGB1 SCARF2 EPDR1 RBMS2 SORBS3 CCND2 LTBP4 LGALS1 JUNB FAM114A1 LRRC17 SEC23A CBR1 CLIP3 IL6ST DKK3 ITIH5 DAAM1 TIMP1 GPR108 YIF1B MAOB GATA6 SPRY2 PTGIS TBX20 ATP9A TMED1 PCSK6 ENTPD2 GATA4 PRDX2 NDN MRPS16 FAM3C KLF10 IFITM3 MANBAL FBLN2 COL4A1 TMED4 FMR1 MPP1 PCDHGC3 MMP2 PMEPA1 HSD17B10 LAMA2 PTGR3 DPH3 NEDD4 DNLZ MIER3 SPARCL1 FKBP9 COL6A2 CCDC6 PSIP1 NDRG2 HTRA3 SFR1 SLC75A1 SMARCA2 NR4A1 FGL2 LOXL2 SULF1 MPDZ DAG1 TMEM165 ARHGEF40 RGMB EBF2 PDLIM2 SIGMAR1 B4GALT1 LHFPL6 PLEKHF1 COL4A5 CCPG1 AK3 PRDX4 RAB28 EMILIN1 SNTB2 ZFYVE21 ATXN10 SOD3 SCARA5 RHOJ FNDC3A MRPL13 SLC25A17 HSD3B7 ABHD8 DDAH2 SSR1 BAMBI MYL12A TMED3 MAP1LC3A RNF6 RBFOX2 ITGBL1 FBN1 PIGP PRKAG1 P4HA1 ADD1 PRAF2 SOCS5 SPSB3 SEC24D GHR CYP2D6 ZEB1 FOXP2 ZNF32 F2R CRELD2 SERPINB6 RHBDF1 ERP44 TM2D2 CENPB LAMB1 DSTN ACOT2 RAB2A NDUFV3 FBLN1 TUBB2A QNG1 PDGFRL HGSNAT ZNF260 SCFD1 VKORC1 JMJD8 ANGPTL2 SFRP1 PITRM1 FECH TCEAL8 KLC1 RCN2 OLFM1 PDGFRB IGFBP3 SRPX MYL9 TUSC3 ZWINT SLC39A7 TSPO HMGN1 RCN1 ACAA2 MPV17 DCLK1 CRYZL1 SPON2 SEC31A TMT1A C11orf58 BMAL1 SSPN TUBA1A SRPX2 BACE2 HDAC2 DHRS3 SLC10A6 SSBP2 TXNDC5 TCF4 YIPF5 CELF2 CFDP1

Column: 41380_2023_1959_MOESM26_ESM.xlsx-human_cell_id-Granulocyte_Top500_TM
Caption: Supplementary Table 12
Genes (400): MAX LILRA2 SNAP23 PLP2 TREML2 LMO4 FMNL1 HPCAL1 PLAUR DGKG EHD1 GNB2 APOBR LIMS4 MTMR3 PLCB2 ZNF276 IFITM3 KIF21B TRIM5 CEACAM4 IL1RN CEBPE UBTFL1 SLC66A3 LST1 OGFRL1 ALOX5 STK10 ALDOA VN1R5 SERPINB1 CEACAM21 PGLYRP1 NIN SGMS2 SLFN12 DMXL2 PIK3R5 HCLS1 NFAM1 CORO1A CRTAC1 DHRS7 MRGPRX2 CEBPD SLC2A6 FAR1 TLE3 CBL LCP2 CCNO CKLF RAP1GAP2 ANKRD33B RETNLB CEACAM6 GALNS PSG6 CD52 C1RL PARVG MRGPRX1 CHST15 OR4L1 CYP4F3 MRGPRX3 CEACAM1 IL17RA LY75-CD302 ITGAM DYNLT1 TARM1 ORM2 RGS19 LPCAT2 N4BP1 SLC25A24 RAB27A RGS14 TBX6 DOCK8 IL18RAP PPP1R42 ACP3 HDC BBLN PSG3 ZSCAN29 ARRB2 ADIPOR1 CD300LF GPR141 CDK2AP2 GALC FAM107B IL27 SLC35E1 KISS1R CELSR3 SERF2 MCTP1 PDZD8 GRINA SLFN12L LITAF ALDH2 MPPE1 PTPRE SIGLEC12 PIK3CG HIPK1 WAS ADSS1 PRAM1 SH2D3C MYH9 LIMD2 GSR LIMS3 ITGB3 AKAP13 RLF IRAK4 SIGLEC9 ERO1A CD300A SORT1 PPP2R5A SIRPB1 ARAP3 SIGLEC7 GDA PSG11 MAPK14 ARID3B LILRA1 PDE2A GNG5 IKZF1 IFITM2 OR4A5 GRK6 CHST13 LY6G5B PSG8 PPM1M CLDN15 PARP4 RASA2 NCF1 KLHDC4 PSTPIP2 SLA TSHR LILRB1 RAB8B CDC42SE1 FPR1 CD300LD MAFG ABHD5 PYGL RIN3 CDK11A FHIP2A SAMHD1 MRGPRX4 SLC22A15 F5 ATP8B4 PHOSPHO1 ANXA1 S1PR4 TMEM154 PHF20L1 CYB5R4 ADPGK CMTM6 USP6 LRG1 CYBB MYO1F VN1R4 CYRIB RAB3D VASP TNRC6B PSG9 SELL PPP1R3B C19orf12 ZNF516 C3 HOXB1 CSTA OAS2 OR7A5 FPR3 RASSF3 TMEM38B PLEK IFNGR2 S100A8 MON1B AGPAT2 CPA6 CD101 ZFAND3 G6PD CEBPB BLTP1 CEACAM8 PSTPIP1 TMCC1 DGAT1 IGSF6 TLR4 TNFSF14 LRCH4 STAP1 RSAD2 AGL C16orf54 USP32 CDKN2D KIAA0513 TBC1D2 LSP1 PSG7 GPR27 PTPN6 LCP1 ASPNAT DENND3 NDST1 PTEN OAS3 CCDC125 CEACAM3 OR14C36 LIMS1 PSG2 CNGA4 RHOG IFITM1 ATG3 MCTP2 CLEC12A ACTR2 CMPK2 NIBAN1 APBB1IP ARHGAP4 LCT TMEM50B TEX15 ASPRV1 INPP4A NADK RNASE3 SLC27A4 DOK3 SRPK2 OR7A10 TBC1D23 PSG5 RPS6KA1 ALOX5AP CSF3R VCL CEACAM5 PBX2 ARPC1B CYBA LRRK2 ITPRIP LTA4H TLN1 SIRPA RCSD1 RHOU PRKCB FAM111A HRH2 COXFA4L3 KIF3B ETHE1 ZDHHC18 RGS18 GNAL TRPM2 WDFY2 EMB JPH3 OVGP1 MMP9 ORAI1 GNAI2 MYO5A RHBDF2 ACOX3 ASB7 FGD3 PNKP SLC40A1 SLC7A11 PTGER1 ARL11 PRICKLE3 RASSF2 CDK11B CLEC4E CARNS1 MGST1 RNASE2 OLR1 PNPLA1 CARD9 EP300 ORAI2 FRMD7 CCDC88B FYB1 OR51F1 FHIP1B PIK3CB NCKAP1L AMPD3 SIRPG TKT ARPC4 HSD11B1 CD84 DACH1 LIN28A FPR2 CAPG PLCL2 APH1B METTL9 IL16 SIGLEC8 CD177 CNR2 PPP1R15B CEACAM7 PSG4 SLC11A1 MRPL33 LILRB2 GDPD3 CAP1 ACTN1 ZMPSTE24 PIK3R6 ZBTB42 ORM1 OLFM4 TSC22D4 IQSEC1 SNX20 TMSB4X CLEC5A ADAM8 G0S2 TBC1D10B LY75 CXCR4 BCL6 MAPK3 STK38 DOCK5 PSG1 THBS1 OR7A17 ANO10 NUMB CKAP4 RETN AP3S1 PDE1B LHX1 SEC22C MTUS1 C2orf68 KCTD20 PTGIR WDR26 FLOT1 TNRC18 TMEM164 SH3BP5 IPCEF1 AOAH GLIPR1 VN1R1 GNG2 OR8K5 FANCA

Column: 41380_2023_1959_MOESM26_ESM.xlsx-human_cell_id-Hepatocyte_Markers_TM
Caption: Supplementary Table 12
Genes (495): HSDL2 SERPIND1 TIMM9 PAFAH2 APOL3 ELOVL5 SEC61B MTRF1 LSS UQCR10 GPT MAPDA PAICS UGT2A3 CYCS PDE9A UPB1 MTFP1 TUFM PRR16 SGK2 KRT18 CIMAP1B TP53INP2 GCHFR RXRA LDHA LPIN2 SRD5A1 SLC39A14 TRAP1 APOL1 NUDT1 CYP2A7 F10 FDFT1 SLC6A12 GSTA5 DAPK1 CES2 ALAD CYP2A6 ACBD5 ATP5ME CCDC25 CA8 PGRMC1 PEX1 GSS HIBADH GCKR TARS1 IMMP2L OCIAD2 SERPINA3 SPRYD4 COX7A2 HAMP ITIH2 MAOB NR1H3 CUL4A TIMM23B COMMD3 PCK1 SLC25A23 TIMM23 CYP3A4 MRPL50 ENY2 INMT HADH DCAF11 MAN2A1 DGCR6 IGFALS TMEM70 PZP CLDN14 SETDB2 ACSM5 ELOVL3 APOM SULT1B1 GAMT ELOVL2 KLB FOXA2 HOGA1 CYP2D6 TFPI2 CYP1A2 C9 SLCO1B3-SLCO1B7 CYP3A7 HBS1L ACOT13 PRDX4 ACSM3 CDO1 DHRS4L2 CYP2D7 FTCD FAHD1 NSDHL NIPSNAP3A RPP40 PTPN3 NOP10 SERPINA12 CKS2 CAB39L COX5A NDUFB10 ALDH5A1 GJB1 VNN1 STARD5 WWP1 AQP8 TTPA EBP TCEA3 NDRG2 RGL3 PFKFB1 GCAT MAGIX F2 MRPL46 SLC25A25 HABP4 HGFAC GPC4 MRPL39 NDUFV3 HINT1 GAS2 ALB NEDD4L MAT1A SLC25A1 ROPN1L SMOC1 SH3BGRL2 ABHD11 GALT NDUFS4 APOO RNASE4 FAM25A SLC38A4 PPARA NDUFV2 ABCG8 L2HGDH ARG1 CDC50B MET CA3 ATOX1 BAAT ANG MOCOS CDC14C DDO SLC7A2 SAA2-SAA4 ELMO3 ACSL5 RNF125 COMT MED29 CYP3A5 CYP3A7-CYP3A51P PGAP6 CES3 RDH16 AHCY A1CF COX19 EBPL CYP2E1 PXMP4 GPX4 RBM47 WDR18 SLC17A2 CYP7A1 ATP5MGL TMEM63B SEPSECS OTC IAH1 SERPINA6 POLR2I SEC14L4 HADHA LONP1 HINT2 NECAB1 NDUFB6 SORD SLC23A1 ECI1 RALGAPA2 PELO UQCR11 CHCHD1 TOP1MT IDI1 MKKS ALAS2 PCCA MBL2 KLC4 CLDN3 PGPEP1 PPDPF SUCLA2 ASL ZDHHC6 RBKS ECH1 PRODH PMPCB PNPT1 DCT AKR1E2 DHTKD1 PTER PCBD2 GSTT2B TTC39C SQLE ALDH1B1 CYP3A43 ETFA TTR AMBP TTC38 DEPTOR TMEM38B FAM25G MIA2 ONECUT1 WDR13 ROMO1 UGT3A2 GRHPR TXN2 CES1 SEC61G ECHDC3 GFRA1 GCDH BHMT SAA4 CTAGE1 NDUFA6 PPP1R3B FAM47E DERA HNF4A ESRP2 MRAP TJP3 ALDH8A1 BHMT2 PGM2 CYP4V2 MRPL22 ENTPD5 OPTN FGL1 NUDT2 MRPS12 CYB5R3 MTHFD1 H6PD PHYH CALD1 SLC17A3 ASB13 SLC27A2 BPHL F7 RGN TMEM120A FAM25C TXN NIPSNAP1 NDUFA11 SLCO1B1 SEC23A KHK SLC17A1 ABAT ALDOB DHRS4 ATP5F1A ADHFE1 IDE SLC31A1 CBS SEC14L2 SEL1L3 TST ESD DDTL FXN ATP5F1D ETFDH HAO1 CRLS1 IVD RCL1 POMP PROZ ATP5F1C NDUFS3 ORM1 RAI14 GCH1 SLC25A21 FNDC4 SLC10A5 DGCR6L PLIN2 MRPS34 ACAA2 NDUFAF1 TYMP F9 FBP1 TMPRSS6 IDO2 ONECUT2 COX7B PLEKHA8 MRPL15 ME1 GFER MRPS31 AK3 CLYBL AIFM1 HPX ABCG5 MRPL20 PSMB5 C2CD2 BNIP3 LYPLA1 REEP6 SOD1 PYGL SEPHS2 ATP5PO MRPS27 PLIN5 ATP5F1E ATP5PF SLC26A1 NR0B2 CLDN2 TIMM13 CPB2 GNE SLC16A12 SLC6A13 REPS2 SLCO1B3 ALDH4A1 GJB2 XKR9 GRTP1 CYC1 LACTB2 SLC22A23 BLVRB FITM2 NRN1 APOF NIPAL1 MYO5B CHCHD10 ACSM1 PALLD FGG SOX5 C3 CDH2 SDHA CLU DNAJC15 LECT2 TXNRD2 TGDS NDUFC1 SIGMAR1 SLCO1A2 PON1 AIFM2 HINT3 LAP3 TPMT GLDC FOXQ1 MIPEP COPS6 GZF1 NDUFB11 RNF5 APOL2 LRFN3 SHB UXT PRLR CCDC107 ADH5 P2RY4 ACO1 FARS2 MRPS35 QDPR GSTT2 SLC35D2 NINJ1 HDHD3 SLC17A4 CYB5B ANPEP DECR2 FXYD1 UQCRFS1 ECI2 GRPEL1 CIDEB RAB9A DEPDC7 SLC25A15 TIPE1 AHR CCNF MSRA ADIPOR2 HACL1 MTTP APOL4 EPHX2 ORM2 ACSS2 CXADR DHRS1 ACOT4 CMBL RASSF7 NDUFS6 FOXA1 CYP2A13 SERHL2 HIGD1A FECH TAT UGDH GPLD1 ALDH1A1 HSPA9 CYP4F2 LBP SLC10A2 MCM10 COX16 MGMT COXFA4 CBR1 MCCC2 ZNHIT1 COL18A1 AVPR1A HAGH TSPAN12 ST3GAL1 GNPNAT1 DDT MAVS PRODH2 DSG2 PEX39 NQO2 NUBPL RNF128 GPX1 GABARAPL1

Column: 41380_2023_1959_MOESM26_ESM.xlsx-human_cell_id-Keratinocyte_Top500_TM
Caption: Supplementary Table 12
Genes (392): ERAS AK3 DEFB103B NIPAL1 SACK1F PIR EBP RAB3D SERPINA9 PNPLA1 SFN GJB5 S100A3 NKPD1 ALOX12B DNAJC21 SP6 LRRFIP2 KREMEN1 KLRG2 ZNF185 TST TRIAP1 SSX2IP CAMKK1 HES2 DEFB103A SERPINB12 DMKN SLC25A29 ZDHHC5 EDA2R RRP12 SRRM4 CLIP4 RAB27B ZNF296 GDPD3 WNK4 FABP6 CTNNBIP1 ACTMAP HK2 MPZL3 LDLRAD3 CAMK1D LIPK PAX9 PRR9 ARHGEF37 CLIP1 PPM1A CES1 PLEK2 DVL1 RAB40C ARC GDPD1 TMPRSS4 THEM5 SPINK5 PLEKHG6 MOB1B NIPAL4 TUFT1 EPS8L2 OVOL1 SLC46A2 TMPRSS11A TNK1 AEBP2 KATNA1 ACER1 DOLPP1 RPS6KB2 NUDT17 AP1M2 ABHD5 OSBPL5 CLDN1 MAP3K6 PARL VSNL1 HSPB8 LARP1B RPS6KA4 CALCB ACTR1B SLC52A3 KLK14 DOHH MPZL2 HBEGF MTMR10 LDLR EPHX3 ADH7 FBXW9 TAF13 SLIT1 BDH1 TFAP2C C15orf62 KPLCE L1CAM LYPD3 RARG RHOD LHFPL1 PROM2 FAF1 ANXA8L1 PALMD IDI1 CDC42BPG CHL1 TLX1 CALML3 DYNC1LI2 PKP3 IRGQ GTF2F2 CKMT1B ZNF692 SPPL3 UTP14C SERPINB11 CAPNS2 YRDC LTV1 HSF5 BARX2 ABCF2 HR IL1RN ALDH1L2 FHIP1A ALOXE3 PLS3 UTP14A MTM1 SLC25A17 BICD2 TACR3 PAK4 CRABP2 BMP2K TAB3 CIMIP7 FZD6 COPG2 ERLIN1 DSC3 OTOP2 ABCA12 NAA25 SERPINB5 KRT4 SH3RF2 TBCD COQ3 BTBD19 MECR PLB1 EIF1AY KRTAP13-2 DUSP16 PRRG4 STAM2 KLHDC8A TOP6BL PORCN SH3PXD2A WDR62 KRTAP27-1 APTX SAMD5 N4BP3 SCAP ELOVL7 TMEM87A CALML5 MBLAC2 FGF19 KLF16 WWP1 ANXA8 YARS1 CTF1 DHCR7 ACCSL PRND SLC2A1 PTRH1 LPAR5 DOK4 SPRR3 LGALS7 SLC25A37 ABCF2-H2BK1 ALDH3B2 NOB1 ZNF593 WFDC12 PLCD1 DGCR2 IL13RA1 SDR9C7 FOXE1 FOXN1 C5orf46 C6orf132 RBP2 EFNA1 ANXA7 GPR15LG AADACL2 EPN3 WFDC5 KCTD15 FOXK1 CLN8 CYP4F22 ATP6V0A4 SIAH2 NDOR1 LY6G6C LTB4R2 SLC6A20 CWH43 AACS TOLLIP UBTD1 MICAL3 GIGYF2 ABCE1 SACK1H FGFBP1 RFNG RTN4R C1orf116 C4orf51 TRPS1 HSPA1A DSP GSC2 AMPD1 PLD2 KRT36 CNKSR3 LETM1 OXSR1 FRAT2 RAB10 PIGA LGALS7B SLC30A1 TNPO2 DENND2C STAP2 YOD1 SUN3 G6PD CRABP1 SCNN1A TDG ASB17 KRTAP13-1 HSPA1B LIMK2 TMPRSS11E WDR47 PLEKHH3 FAM110C FBP2 HSPB1 MYO18A IL17RC SOX15 TMPRSS13 KLF3 MCCC1 KLF5 ELMOD3 KRTAP13-4 DEMA1 KLHL25 PPL DSG3 ASPRV1 EIF2B3 TGM3 SLC6A8 ADAM15 PLXNA1 MTMR1 KRTAP3-2 KLK9 EPHA1 PNMA5 KLC3 ERBB3 CCL20 CDKN2B SOCS6 KRT78 CLOCK GIPC1 CELSR2 KRT82 ERBB2 SMTNL2 VSIG8 DLX3 MYO5B TCHHL1 ACAP3 WNT7B GJB2 TMEM63B CHMP4C PANK3 MREG KRT35 CKMT1A CROT TTC22 RAPGEFL1 EHF KRT33A ASNS CD109 PPP1R13L LIPM PPFIBP2 SLC39A2 SKIC3 ELAC2 OR5C1 CDHR1 SH3YL1 FETUB KRTAP3-3 EFNA3 SLC4A11 XPNPEP2 GRIP1 DFFA TSPAN9 SGK1 PAK6 RABGGTA SACK1A AQP3 BRWD3 TCHH MUC15 ABCB10 NMU APBA3 KRT80 SLC39A6 RDH11 OLA1 RAB25 PPFIA1 EGLN3 RND3 SPINK14 UCHL3 DSG4 C9orf50 HMGCS1 VWA2 ZBTB7C BYSL EIF2D SACK1G MYO19 PGLYRP3 PGLYRP4 GAN RALBP1 TP63 GRHL3 MOCOS BNIPL CSNK2A2 RASSF10 ZBTB43 HTATIP2 RTKN

Column: 41380_2023_1959_MOESM26_ESM.xlsx-human_cell_id-Microglial_Cell_Top500_TM
Caption: Supplementary Table 12
Genes (400): RRBP1 IL13RA1 SLC38A7 SNX5 GFM2 TF FCGR2A USP35 MKNK1 RHOG ADAM15 SPAM1 CD300LD ARSB GCNT1 ATP8A2 LILRA1 MITF ZNF385A PYCARD PTGS1 PTAFR ICOSLG VPS18 EDEM2 FYB1 IL27 CD9 BATF3 ZNF513 HS1BP3 RIN2 CASS4 TGFBR1 CRYBA4 PIK3CG IL40 CYFIP1 FCGR2C EVI2A PICALM SIGLEC12 RASAL3 P2RX7 RILPL1 SLC3A2 ARL10 ENGASE TEX12 DTX4 RGMB LAT2 KCNK13 DOK1 CARD9 KCNK12 NPL DOCK4 TBC1D14 NAGPA TNFRSF21 RUMY2 IFNGR2 EXTL3 ASAP3 FAM3A MYO1F B3GALNT1 SLC15A4 SFT2D2 GPR157 ST6GALNAC4 SGCE STARD3 HLA-DMA PHYHD1 LRCH4 ARID3B SGPL1 LPAR6 CCL15 ITGB5 ARAP3 LAPTM5 TMEM68 CMTM6 UPK1B WHRN DNAJC28 RENBP ABHD6 CLN8 SNTA1 IVNS1ABP LHFPL2 RAB31 SIGLEC9 PLEK FOXB2 MZT2B IL6R FLI1 SPECC1 RASGRP3 CEBPG PPP1R3B ITPR2 FCRL4 CNOT8 PLCL2 ANO7 CSF3R BMF ABCG1 NTPCR IL10RA SCAMP5 MEF2C PDGFB SCN1B MFNG PTPRO CLASP2 PRPSAP2 CYRIB AIF1 TMEM119 TASL PLD4 ARL11 RGS19 ACER3 TYW2 RNF180 SIGLEC8 ACCS TLR4 DOCK8 LIPH LILRB2 GDF9 TIFAB OMA1 SYCP3 NCKAP1L P2RY6 TRIM36 SLC2A8 CYSLTR1 CEP152 SLC7A8 SDF2L1 ABHD1 FCHSD2 NCOA3 CCDC88B ORAI1 TUBGCP5 HK2 CCR5 CCL8 PARVG MYLIP SH2B3 PLXNA4 SIPA1 B4GALT4 NUMB SIGLEC7 TNFRSF13B LPIN2 LST1 BTK PLA2G15 PAQR7 RGS10 CTSB ZNF35 VN1R1 FBRSL1 ABHD15 RNASE4 FRMD4B KRTAP4-3 CYBA CD80 RPTOR HPS4 SUSD3 WDFY3 NHLRC3 COMTD1 GNA12 RAB39A SLAMF9 FERMT3 CCL23 MYADML2 RUMY1 IL21R LPCAT3 CLGN SLC36A1 SCOC LAG3 FCGR2B GPR160 TLR1 HLA-DMB RCBTB2 SLC46A3 CD276 TMEM50A WDFY2 SPATA13 ASAH1 LGMN PTPN6 PTCHD1 PROS1 CERK PLXNB2 HSPB3 IL1A SNX24 TNFRSF11A UGT1A6 CHST7 SLC16A6 SFT2D1 PPT1 GAL3ST4 TBX6 CX3CR1 FKBP15 ACOX3 IRF8 HFE TRPM2 LRP1 CD84 IFFO1 SYNGR2 RASSF2 ITGB3 NUAK1 RUMY4 GLUL MFSD11 P4HA1 SIRPB1 ARHGAP12 IL16 TLR7 SKIL HPGDS SLC38A9 SLC5A10 MAN2B1 NPC1 MAN2B2 SLC1A3 ADAMTS16 AKR1B10 SLC2A5 CTSZ YWHAH ARRB2 PRCP GPR137B PIP4K2A LILRA2 CAPZA2 RNF130 ATP6AP1 TLR3 RHOB DPYSL2 DNASE2 SGK1 GUSB CEP68 ASB10 MS4A6A ZNF385C PLD1 KLK9 TFE3 MCFD2 CLEC5A NCF1 MSRB2 ITGAM CYP4V2 LPCAT2 MARCKS SMOX SESN1 EEF2K KIF21B MPEG1 ERMAP CD86 WDR81 IRF5 CTNS TGFBR2 IL10RB LAIR1 MZT2A MLXIPL ECSCR HIVEP3 SIRPA PHOSPHO1 LCP2 GSG1 OR5V1 FCGR1A RPS6KA1 MERTK APBB1IP SLA SNN SLC11A1 LTC4S JAM2 PREX1 ADORA3 CEBPA FRMD4A CTSH EEIG2 SLC35B2 SELPLG RUMY3 CTTNBP2NL ARHGAP22 CRYL1 MAML2 ZNF839 MS4A6E CHN2 SLC40A1 LY86 PPFIA4 HAVCR2 SLC29A3 LPAR5 NFAM1 C1QC ABCA9 LYZL4 USP2 LMO2 OGFRL1 MAN1A2 TREM2 DUSP6 ANGPTL7 MTDH CD300A PDIA3 C4orf51 SNX20 PDE8B KCNJ2 PPM1H IFT70A SNCAIP ARHGEF40 SLC38A12 COMMD8 CYTH4 TPP1 TMEM185B SLC10A7 PLOD1 GPR155 CCR1 CEP170 LAMP1 LMLN PIK3R6 MTUS1 ABCB4 ALOX5AP PTPRA BASP1 HEXA ATP6V0B SEMA4C CD101 HSF2BP SIRPG FMR1NB CSF1R LILRB1 LACTB ACP2

Column: 41380_2023_1959_MOESM26_ESM.xlsx-human_cell_id-Monocyte_Top500_TM
Caption: Supplementary Table 12
Genes (397): FYB1 PTPRE GLUD1 HEXA C19orf12 GLUD2 CAMK1D SMPDL3A TNFRSF21 IGSF6 CCDC12 CAPG NCOA3 ARHGEF37 EMP3 APH1B STX7 TLR7 FBXO24 IFNGR2 ATP6V1B2 LAT2 NADK OAS3 ASPNAT CCDC88C CMPK2 TRIM6-TRIM34 TRPS1 SGK3 FCGR2C KRT80 SCARB1 EIF2AK1 KLK2 IRAK4 RYR1 LY86 IFNK SLC15A4 TLX2 ABCD1 BRPF1 SLC11A1 IDH1 CLEC12A STAT1 LAPTM5 LCP1 INPP5F F10 NAPSA UBL3 STOM RGS14 STAT6 CYBA PTPN6 TMEM26 RHOG ACOX3 MAP3K5 CCL15 TTC7A PIK3CG ITGB7 N4BP2L1 ADSS1 UCP2 CSF1R LRRC63 SNX20 SH2D1B INPP4A TDRD7 RNASE2 RNASE3 PYGL SETDB2 MAPK14 GDA MEFV RIN3 CLDN20 CORO1A APOC2 TRAFD1 PYCARD RNF38 LIPE DOK3 FCGR2A SUSD3 CCDC88A MX1 CPT1A TGFBI LRRC20 IP6K3 PPM1H SEC24B TIAM2 PLCG2 GPR160 LIMS3 IL6R RNF130 DHX58 PTGER1 FCGR1A RASA3 CTSH USP25 KIAA0513 RAP1A MAPK7 S100A4 GRK6 C3orf62 HPS5 ATP6V0B CAP1 NCF1 ITGA4 FOXN2 P2RX7 CDK2AP2 NECAP2 CCL23 NIN OSTM1 CLEC2D SELL KCTD20 ARL11 SFT2D1 PTK2B L1CAM CRLF2 EVI2A STAT2 GLIPR1 FN1 CCDC50 PIM1 SMPDL3B ITGAM DNA2 TIFAB RAB8B SLC38A12 APOBR CYBB C3 CD84 OTOF TBKBP1 MAP3K11 ACER3 IRF7 PLAGL2 ARPC1B LILRB1 TMEM38B TSSK6 SLC43A2 MS4A6A LILRA2 OAS2 FKBP15 STK24 SSTR4 IL17C ZBP1 PPP1R15B TEP1 G6PD APBB1IP IFITM3 SIRPB1 CYSLTR1 LSP1 PIKFYVE CYRIA CD52 MS4A6E GLA NIBAN1 LCP2 MYO1F USP12 API5 GALNS PIK3R5 POMP ALOX5AP RASSF3 ANKLE2 CASP1 CYTIP TMEM164 LIMS4 CARD16 BACH1 SLFN12L VPS13C TMEM150B SRD5A3 CD177 SLA IRF8 RHBDF2 FKBP1B PIK3CD NYX MAN2B1 CYTH4 FAM89B IL27 SH3KBP1 LACTB ALYREF MYO1G CCL2 SH2B3 FAM111A CCR2 PIP4K2A TRIM34 LILRA1 GUSB ADAM15 ST8SIA4 CLEC4C PARP12 ACE DGKG LILRB2 EIF2AK2 DNASE1L1 CLN8 ATP7A PNKP GGH UBE2Q1 GPR15 TMCC1 PREX1 GNG2 SLC46A3 TMPO ETHE1 PSTPIP2 CARD9 SAMHD1 TRIM36 SIRPG SLC2A6 MKNK1 FANCA RGS19 STK10 WDR26 ZDHHC7 STK38 AMPD3 TARM1 SYNJ1 ASAH1 VAC14 CX3CR1 IL10RA RGS10 UGT1A6 CEBPB SLC44A2 LDLRAD3 MS4A8 FMNL1 RAP2A C1orf54 PLEK NFAM1 LRP1 DOK1 IFITM2 PLIN2 C13orf46 CD300A HLCS FCGR2B IRF2 CLEC5A IRF5 ELF4 CYB5R4 PPFIA4 ZEB2 XAF1 CYRIB CLEC4E APBA1 TMEM106A OAS1 RB1 TBC1D2 CBL IRGC TLN1 ATXN7L3 DR1 IL17RA CNDP2 HCLS1 LST1 RNF166 CXCR4 CTSZ STX16 NCKAP1L CSGALNACT2 GM2A NAAA STARD3 CD300LD WAS MPEG1 YTHDC2 EMB ARAP1 ARPC4 KLK1 F13A1 TRIM5 C8orf44-SGK3 PACS2 IKBKB AOAH PLD4 SELPLG ARHGEF10L NUAK2 IRF9 OR14A2 CAPZA2 OGFRL1 ATP8B4 IKZF1 EP300 PPP2R5A CD300LF SLFN12 NEURL2 CSF3R SLC36A1 SPINK2 GNB2 RAP2B MNDA PRCP MYO5A PKN1 CHFR NLRC4 ZC3H12D ZNF385C EIF4EBP1 SIRPA GDAP2 PSMA7 IFITM1 KLK3 POT1 LIMS1 CRYBA4 SPN PRAM1 ZNF217 B3GNT8 GDPD3 FAIM TOR3A GSR ATG4C DENND1A DOCK8 CKLF TMEM131 ARHGAP17 CCDC125 STXBP6 BMF ABCB7 NAGPA PLAUR HPCAL1 PSTPIP1

Column: 41380_2023_1959_MOESM26_ESM.xlsx-human_cell_id-Myocyte_Mall
Caption: Supplementary Table 12
Genes (497): NAGA SLC24A3 GPM6B PTPRM SYNPO2 ADH1A PORCN APOBEC2 PVALB MAPRE3 DYNC2LI1 TACC1 TNFRSF9 ABHD4 SOD3 IVD GET1-SH3BGR TCEA2 CCDC169-SOHLH2 TEAD4 APBB1 ANGPTL6 ITGA7 CLYBL VGLL2 ANK1 ALOX5AP TEF MID1 ABRA ABCA2 THOC2 C1QTNF6 ABCG1 TRIB3 ABCD4 TSPAN13 FAM174A FBLN5 ABTB2 JAG1 FHOD3 CPEB3 ACADSB ZER1 MYL6B BCKDHA SNTB1 SMPX ZHX2 HFE SARDH SLC22A17 LMCD1 TMEM184A MAN2B2 PADI4 GGT5 KIAA0930 VWA1 MBOAT2 CAND2 WDTC1 HSPG2 GPR108 RAB3D DYM PLPP1 CDS2 NDRG1 SEMA4D TMEM64 PSTPIP1 SORBS1 DNAJA4 FGFBP1 DCLK1 METTL26 VPS18 PCNX1 NRXN3 TMT1A TCEAL6 PFKM SHISA2 PDLIM4 SLC35A2 CRAT IGF2 RHOQ APOBEC1 MYH7B RBM38 MYLIP ADAMTSL1 TICAM1 MAP1A RUSC2 CMA1 RNF122 MYLK3 OXTR SCAMP5 ZDHHC1 SRGN PALM TLR2 ARHGAP28 CGNL1 CYP3A7 RBFOX1 GRHL3 TCEAL3 FGFRL1 CYP3A43 FSD2 TNNC2 CD99L2 RPL3L LRRN1 DYRK4 SPRY1 GRTP1 COL25A1 WDR7 ATP1A3 EEPD1 RGMB KLC4 METTL27 EDA2R PPARGC1A CKMT2 GPR157 RASSF2 PCK2 PICK1 CCNDBP1 RGMA LPIN1 SPON2 TMEM205 COX6A2 HSPB7 ADM2 ZNF106 PLPPR2 DIP2C CCPG1 FBXO32 EPG5 SHROOM3 SPSB2 DTNA PHYHD1 RNASE6 HACL1 SLC39A3 TEKT5 VWF CYFIP2 ART5 TBC1D22A LRRC28 SYNGR1 SLC35D4 C1QTNF3 P2RX6 GOLGA4 MAPK1IP1L BET1L FAS ACOX3 ATG101 SLC25A42 EXOC3L1 ROPN1L LOXL2 SGCG TCP11X1 DECR2 GFRA4 KLHDC1 RREB1 DDIT3 ANGPT4 CYP3A5 PYCARD PEX16 TAS1R1 LMO7 PIK3IP1 HSCB COX7A1 RBM24 CTIF CDH13 COQ10A ANO5 GNB5 SNX21 FBXL22 DUSP22 SLC33A2 TLE6 EXTL1 OSBPL2 CYP2D6 PLA2G6 NEURL2 FA2H ALKBH7 TMEM141 COL12A1 MAPK8IP3 PXMP4 NRBP2 MIB2 KCNN1 LARGE1 TP53INP1 PLEKHA7 TGM2 CAPN3 LYSMD4 COQ8B MYOT ZFYVE27 TMEM252 SMAD3 PNPLA7 ANKRD2 TMEM106C TMEM38A MYOM2 HSD3B7 CTRB1 METTL22 LDLRAD4 REEP6 PCBD1 ALDH6A1 CORO7-PAM16 LIPE MMP11 KLHL40 TCEA3 AFAP1L1 CHAC1 FST TRIM54 ASCC2 ENTPD3 TMOD1 SLC20A2 BPHL AMPD3 MAPRE2 AKAP6 CCNG2 ADPRHL1 ENO2 RGCC RERG MICU1 SSPN MYLK2 ABCD1 ADH1B FBN1 FKBP1B NFATC2 FXYD1 ACOT2 KLHL31 VSIR LAMA5 VASH1 DEFB124 TMEM86A PKIG TCEAL7 RSPO3 YJU2B RDH5 SCD ENTPD4 KIF13B ATOSA PGM5 KLHL5 LMOD2 ABLIM2 ANXA11 TCF23 AFAP1L2 NOL3 DNAJB5 FGF9 VAMP1 POSTN PPP6R2 IQSEC2 SUOX GPSM3 SGCB SLC2A6 SH3BGR TM6SF1 SPSB1 WNT4 CORO7 PLEKHM2 PSTPIP2 CRYM FILIP1 CAP2 SLC26A6 BAIAP2L2 EDIL3 ADAMTS5 ADH1C CYP2D7 DKK2 SLC46A3 ASB11 COL5A3 ADSS1 HINT2 KCTD7 STAC3 COBL JPH1 NAV2 PARD6A CTSO HTATIP2 PNPLA2 STIM1 VLDLR ANK2 MAMDC2 NHERF2 CLIC3 ITGB1BP2 CPT1B PKIA CTRB2 PI16 HAGHL EMILIN1 MYPN PDLIM3 COL5A1 LAMA2 SGSM1 SUSD6 IQSEC1 AVIL NEIL1 CYSTM1 COQ2 MSS51 ARHGAP24 B3GALT5 ZEB1 SLC25A33 NUDT18 TRDN GRAMD1A FBXW9 YPEL1 CCDC134 PRSS36 PHKA1 EIF3J ACOT1 ASB2 PGPEP1 SLC44A4 ENPP2 RYR1 INPP5J CCDC136 HERPUD2 CRLF2 ADAMTSL5 KCNMA1 OGN LOXL1 LAMB2 CALCOCO1 CCDC3 CA6 SCARA5 WDR24 SBK1 SESN1 GAMT RNASE1 SMTN SYNPO CGREF1 LRP4 NOTCH3 LPL CHD9 AMN1 WDR44 ABHD1 PTGDS ARPP21 TSPAN7 UBTD1 CYP2U1 CRY2 GTPBP2 ROGDI SLC9D1 MFSD12 PAQR3 GPR146 KANK1 ADARB1 TCEAL5 PIM1 ZNF438 DAAM2 SOX8 ANKRD10 MPI MMP19 TCTA CMBL DPEP2 FRMPD1 HMGCL SOHLH2 NMRK2 ATP2A1 MYOM3 VPS13D CYP3A4 TBX1 JSRP1 WWOX ANGEL1 PLEKHH1 CA2 STC1 GPR141 HAPLN4 SIRT3 TEP1 CES2 CREBL2 AEBP1 TCP11X2 ATOSB RASSF3 ALPK3 TMEM38B SPINK4 TMEM140 PLPP7 SNTA1 DRP2 GMPR DNAJC17 PLA2G2E MB RAP1GAP MYL11 SRL ALDH1B1 SLC12A2 KYAT1 JPH2 ZKSCAN5 WDR45 BMF MEF2A MTM1 CYP3A7-CYP3A51P PEX11G INSL6 CA9 MEF2C CCND3 NEU1 SVIL FAM241A FYCO1 WFS1 CSDC2 FARS2 ACTC1

Column: 41380_2023_1959_MOESM26_ESM.xlsx-human_cell_id-Neuron_Mall
Caption: Supplementary Table 12
Genes (499): TRIM2 BRK1 PDGFA CELF4 GPM6B MAGEH1 REEP2 ADCY1 ARMCX2 ZC3H7B BZW2 MRPS6 STMN4 CSDC2 DUSP26 GNG10 MAST1 SLC24A3 SLC17A6 KCNIP2 WRNIP1 POLR2M PDZD4 ZWINT OLFM2 MMP24OS RIT2 VPS52 ARHGEF7 NDRG4 APLP1 TSPAN7 TRIM35 TMEM47 CFAP20 APC2 VOPP1 CKMT1A EBF3 CAMTA1 SPAST SNAP91 KCTD13 SSBP4 PLPPR2 GNG2 CAMK2B CHKB PPP2R2C NUDT3 FEM1B KLHDC2 ZNRF1 BEND6 GPR162 GRAMD1A PSIP1 ATP1A3 UFD1 CCK DACH1 TMEM178A BEX4 PIGQ PCSK1N GADD45G STMN3 ALG2 OXR1 VSTM2L CEND1 AP1M1 SDR39U1 OXCT1 TTYH3 NR4A1 TSPAN13 EFNB2 SRC WNT7B ANKRD10 HAGHL MAGEE1 NTRK2 SYN1 B4GALNT4 MORN4 WDR6 KIF5A SMAD1 FAM3C FAM20C CKMT1B SERF1B ACHE BPNT2 PRR3 YTHDF1 GOLM2 PJA1 MCF2L RIPOR2 NCAN PLPPR3 UBALD1 NR2F1 VGF SYP VSTM2A AGAP2 SCRT1 CRMP1 CELF6 TTC9B ARHGDIG ZMYM3 MAPK8IP3 NOMO1 DYNC1I1 GABRB3 ID4 INA MAP3K10 DISP2 SOX11 BEX1 ROGDI SLC7A10 CPE SEC61A2 CLCN4 CXCL14 HNRNPA0 ELAVL3 TWSG1 FZR1 CDS2 NOMO3 SLC32A1 SNN TMEM50B PFKM FKBP3 WDR13 CERS5 SRRM1 CCNG2 SYNGR1 FOS MGRN1 GMFB NUDCD3 DUSP4 GLRB IST1 UCHL1 SLC22A17 UBE2QL1 ACTL6B TTC3 CEP170B TSPYL2 GNAO1 CDH4 NAP1L5 NRBP2 NPNT PIM3 ZDHHC2 NSG1 TRIM44 CASP3 CCL27 SCRN1 CIRBP RCAN3 DAAM1 KLF2 KCTD17 NFIB BEX2 DEAF1 TMEM65 CPNE2 CIC GRIA1 TRA2A OGT ABHD11 QDPR CBARP NRXN1 RFK CD274 CHL1 VAT1L TMX4 RUFY3 MICAL2 FAM234B SCG5 JPH4 NDNF CHGA APBB1 DUS3L GPSM1 EDIL3 UBE2E2 DAPK1 SCG3 MANBAL SPRY2 KIDINS220 CLCN6 APBA1 SCAMP1 GRIA2 YEATS4 CLIP2 ZMIZ1 RBMX MAPK8 ATF6B CNOT7 MAPRE3 MCTS1 SCD ARX CISD1 SERF1A RIMKLB PIK3R2 PDRG1 STARD3NL UBQLN2 IGFBPL1 ENPP5 NUDT11 NCS1 TEF SULT4A1 GPRASP1 HBA1 AKIRIN2 CLIP3 RHBDL1 EPB41L1 SLC12A5 NDN GSK3A GABBR1 IP6K2 TMEM255A CTNND2 FBXL19 PRMT2 CRIPT EMX2 SLC1A3 TMEM63B CXADR PGP NUDT16L1 HBA2 PIP5K1C ASTN2 DHRS3 TMEM158 MAPK8IP2 FAM219A NAA60 NABP2 TIAL1 CPLX1 KLHDC10 CSPG5 SBK1 TCEAL3 RAP1GAP RBBP6 KCNQ2 GDAP1L1 MTURN CDIP1 CASKIN1 PIANP TCF4 NTNG2 ADCYAP1R1 ETNK1 PLEKHA1 NSMF MAPK8IP1 MAB21L1 ZIC2 CHGB C1QTNF4 ARL3 CLASP2 RAB28 PPP2R2B KIF3C SLC39A6 DIRAS2 TMEM35A PITHD1 ELMO1 HYPK R3HDM4 NICN1 NPY HMGN3 TUBB4A HDAC2 CUEDC2 ZSWIM8 NR2F2 LIN7C INPP5F HDGFL3 VSNL1 GGT7 LHFPL4 PFKP NCALD GNL1 SYT4 STX12 LIMK2 CSK ISLR2 ACIN1 TRIM32 CNTFR PTPRA ELAVL2 TMEM128 FBXL16 RNF14 DCLK1 ZNF512B RALA EMC4 TSPAN5 SLC25A4 CLEC2L TP53I11 SLC1A2 EIF1B TCEAL6 DIRAS1 NT5C3A CCNL2 IMPACT CACNA1A ATXN10 SNCA PALM SLC25A27 ENHO APBA2 NDRG3 NEO1 NALF1 MEIS2 DPYSL5 UBFD1 SH3GL2 PPP1R1A FBXO11 CRY2 SMIM7 ADNP GPRASP2 DGCR2 CX3CL1 TMEM229B DMTN CHMP7 WASF1 PAFAH1B3 SLC30A9 ABHD12 PPP2R2D NICOL1 PNISR B4GALT6 PPP1R2B BCL11A ARHGAP33 SMIM14 GDF5 CBX5 CAMKV KHDRBS3 CACNB3 PRAF2 ENO2 CNR1 UBXN6 HSDL1 ADGRL1 DCTN6 SMARCD1 CDKN1B MPPED1 SH3BGRL ORAI2 PSD SUB1 MAFF ABHD17A DNM1L NFIX LSM14B ZFP57 SNAP25 DACT1 ZNF706 CACNA2D1 MAPRE2 PRKAR1B DPYSL2 EID2 ANKRD52 GNPTG GNB5 IP6K1 ADAP1 SEZ6L2 TPGS1 MCOLN1 SPTSSA RCN2 SLC9A6 ADGRG1 PREPL TMEFF1 TARDBP SLC2A13 DPYSL4 RAB3A UBE2J1 PSD2 TCEAL5 RNF208 MVB12B STXBP1 HNRNPD IER2 DCLK2 USP11 PKM SLC6A1 PARP6 COL6A2 CBX3 CXXC5 RUSC2 UBL7 NRN1 DNMT3A CYP46A1 BHLHE22 SERP2 ZMIZ2 RTN1 ARNT2 RTL8C PTPRZ1 SPOCK1 CCDC184 PCBP3 SLC25A22 SMARCC2 GADD45B SPOCK2 DNAJB5 CELF2 NOMO2 NXPH4 VPS4A LUC7L STMN2 ZMYND11 ATCAY AMPH DDAH2 GRIN1 PRKAR2B LY6H DCX ZNF821 EMC7 ARGLU1 TMOD2 SIK1 AGPAT1
